Source: Rummagene, which extracts columns of genes from supplementary tables. Genes are given as human symbols even where the study used another organism, and not in the table's order.

Genes (12): ATP5IF1, CP, EIF5B, ME1, ME2, ME3, PI3, SERPINA1, SERPINB1, SLC4A1, SLC4A3, SLC4A9
Column: 41256_2025_442_MOESM1_ESM.docx-0-Unnamed_0; 41256_2025_442_MOESM1_ESM.docx-1-Unnamed_0; 41256_2025_442_MOESM1_ESM.docx-2-Unnamed_0

Paper: PMC12502417
